Source: Rummagene, which extracts columns of genes from supplementary tables. Genes are given as human symbols even where the study used another organism, and not in the table's order.

Genes (11): C9, C5, F2, C2, PLAC8, C7, C6, SUPT20H, C3, C4A, C12orf57
Column: ol6c03112_si_001.pdf-17-I1

Genes (9): C9, C4A, PLAC8, C7, C2, C3, F2, C6, C5
Column: ol6c03112_si_001.pdf-18-I1

Genes (6): C5, C6, C9, SUPT20H, C12orf57, C7
Column: ol6c03112_si_001.pdf-20-C4

Genes (5): C12orf57, C3, C7, SUPT20H, C4A
Column: ol6c03112_si_001.pdf-20-C2

Paper: PMC13595906
